Paper: PMC11434115
Gene lists read by software from the paper's tables and supplementary files (Rummagene). Names were converted to human gene symbols, whatever the organism studied; row order is not kept.

Column: ADVS-11-2400058-s001.docx-3-Target_gene
Genes (13): ASCL2, AXIN2, BMI1, CHGA, CTNNB1, DCLK1, GAPDH, LGR5, MUC2, OLFM4, PCNA, WNT2B, WNT3
